Paper: PMC3780530
Source: Rummagene, which extracts columns of genes from supplementary tables. Genes are given as human symbols even where the study used another organism, and not in the table's order.

Column: jcmm0017-0976-SD4.docx-0-Pathway
Caption: Moreover, we detected increased p21WAF1 mRNA expression, allowing us to conclude transcriptionally induced CDKN1A (**Figure S1, Table S1**)
Genes (24): ATF2 BAX BIRC2 BIRC3 CCND1 CD5 CDKN1A CDKN1C CDKN2A CDKN2B CDKN2C CDKN2D CYP19A1 EGR1 FOS FOXA2 GADD45A HSP90AA1 HSPB1 ICAM1 IL4 JUN MYC PTCH2

Column: jcmm0017-0976-SD4.docx-2-EGFR
Caption: Moreover, we detected increased p21WAF1 mRNA expression, allowing us to conclude transcriptionally induced CDKN1A (**Figure S1, Table S1**)
Genes (14): CDK2 CDKN1A CDX1 CEBPB EGFR EGR1 FOS GYS1 ICAM1 JUN JUNB KLK2 MYC ODC1
